Paper: PMC12748978
Gene lists read by software from the paper's tables and supplementary files (Rummagene). Names were converted to human gene symbols, whatever the organism studied; row order is not kept.

Column: 41419_2025_8376_MOESM5_ESM.xlsx-Table_S4-Supplemental_table_S4_Differential_gene_expression_analysis_results_for_GC_B-HIGH_vs_GC_B-LOW_samples
Genes (558): ABCB1 ABL1 ADA AHR AICDA AIRE APP ARG1 ARG2 ARHGDIB ATG10 ATG12 ATG16L1 ATG5 ATG7 ATM B2M B3GAT1 BATF BATF3 BAX BCAP31 BCL10 BCL2 BCL2L11 BCL3 BCL6 BID BLNK BST1 BST2 BTK BTLA C1QA C1QB C1QBP C1R C1S C2 C3 C4BPA C5 C6 C7 C8A C8B C8G C9 CAMP CARD9 CASP1 CASP10 CASP2 CASP3 CASP8 CCL11 CCL13 CCL15 CCL16 CCL18 CCL19 CCL2 CCL20 CCL22 CCL23 CCL24 CCL26 CCL3 CCL4 CCL5 CCL7 CCL8 CCND3 CCR1 CCR10 CCR2 CCR5 CCR6 CCR7 CCR8 CCRL2 CD14 CD160 CD163 CD164 CD19 CD1A CD1D CD2 CD209 CD22 CD24 CD244 CD247 CD27 CD274 CD276 CD28 CD34 CD36 CD3D CD3E CD4 CD40 CD40LG CD44 CD46 CD48 CD5 CD53 CD55 CD58 CD59 CD6 CD7 CD70 CD74 CD79A CD79B CD80 CD81 CD82 CD83 CD86 CD8A CD8B CD9 CD96 CD99 CDH5 CDKN1A CEACAM1 CEACAM6 CEACAM8 CEBPB CFB CFD CFH CFI CFP CHUK CIITA CISH CLEC4A CLEC4E CLEC5A CLEC6A CLEC7A CLU CMKLR1 CR1 CR2 CRADD CSF1 CSF1R CSF2 CSF2RB CSF3R CTNNB1 CTSC CTSG CTSS CUL9 CX3CL1 CX3CR1 CXCL1 CXCL10 CXCL11 CXCL12 CXCL13 CXCL2 CXCL8 CXCL9 CXCR1 CXCR2 CXCR3 CXCR4 CXCR6 CYBB DEFB1 DEFB103A DEFB103B DEFB4A DPP4 DUSP4 EBI3 EDNRB EGR1 EGR2 ELP1 ENTPD1 EOMES ETS1 FADD FAS FCAR FCER1A FCER1G FCGR2A FCGR2B FCGRT FKBP5 FN1 FOXP3 FYN GATA3 GBP1 GBP5 GFI1 GNLY GP1BB GPI GPR183 GZMA GZMB GZMK HAMP HAVCR2 HFE HLA-A HLA-B HLA-C HLA-DMA HLA-DMB HLA-DOB HLA-DPA1 HLA-DPB1 HLA-DQA1 HLA-DQB1 HLA-DRA HLA-DRB1 HLA-DRB3 HRAS ICAM1 ICAM2 ICAM3 ICAM4 ICAM5 ICOS ICOSLG IDO1 IFI16 IFI35 IFIH1 IFIT2 IFITM1 IFNA2 IFNAR1 IFNAR2 IFNB1 IFNG IFNGR1 IFNL1 IFNL2 IGF2R IKBKB IKBKE IKBKG IKZF1 IKZF2 IKZF3 IL10 IL10RA IL11RA IL12A IL12B IL12RB1 IL13 IL13RA1 IL15 IL16 IL17A IL17B IL17F IL18 IL18R1 IL18RAP IL19 IL1A IL1B IL1R1 IL1R2 IL1RAP IL1RN IL2 IL20 IL21 IL21R IL22 IL22RA2 IL23A IL23R IL26 IL27 IL2RA IL2RB IL2RG IL3 IL32 IL33R IL36R IL4 IL4R IL5 IL6 IL6R IL6ST IL7 IL7R IL9 ILF3 IRAK1 IRAK2 IRAK3 IRAK4 IRF1 IRF3 IRF4 IRF5 IRF7 IRF8 IRGM ITGA2B ITGA4 ITGA5 ITGA6 ITGAE ITGAL ITGAM ITGAX ITGB1 ITGB2 ITLN1 ITLN2 JAK1 JAK2 JAK3 KCNJ2 KIR3DL1 KIR3DL2 KIR3DL3 KIT KLRB1 KLRC1 KLRC2 KLRC3 KLRC4 KLRD1 KLRF1 KLRF2 KLRG1 KLRG2 KLRK1 LAG3 LAIR1 LAMP3 LCK LCP2 LEF1 LGALS3 LIF LILRA1 LILRA2 LILRA3 LILRA4 LILRA5 LILRA6 LILRB1 LILRB2 LILRB3 LILRB4 LILRB5 LITAF LTA LTB4R LTB4R2 LTBR LTF LY96 MAF MALT1 MAP4K1 MAP4K2 MAP4K4 MAPK1 MAPK11 MAPK14 MAPKAPK2 MARCO MASP1 MASP2 MBL2 MBP MCL1 MIF MME MR1 MRC1 MS4A1 MSR1 MUC1 MX1 MYD88 NCAM1 NCF4 NCR1 NFATC1 NFATC2 NFATC3 NFIL3 NFKB1 NFKB2 NFKBIA NFKBIZ NLRP3 NOD1 NOD2 NOS2 NOTCH1 NOTCH2 NT5E PAX5 PDCD1 PDCD1LG2 PDCD2 PDGFB PDGFRB PECAM1 PIGR PLA2G2A PLA2G2E PLAAT4 PLAU PLAUR PML POLR1G POU2F2 PPARG PPBP PRDM1 PRF1 PRKCD PSMB10 PSMB5 PSMB7 PSMB8 PSMB9 PSMC2 PSMD7 PTAFR PTGER4 PTGS2 PTK2 PTPN2 PTPN22 PTPN6 PYCARD RAF1 RAG1 RAG2 RELA RELB RORC RTRAF RUNX1 S100A8 S100A9 S1PR1 SELE SELL SELPLG SERPING1 SH2D1A SIGIRR SKI SLAMF1 SLAMF6 SLAMF7 SLC2A1 SMAD3 SMAD5 SOCS1 SOCS3 SPP1 SRC STAT1 STAT2 STAT3 STAT4 STAT5A STAT5B STAT6 STING1 SYK TAGAP TAL1 TAP1 TAP2 TAPBP TBK1 TBX21 TCF4 TCF7 TFRC TGFB1 TGFBI TGFBR1 TGFBR2 THY1 TICAM1 TIGIT TIRAP TLR1 TLR2 TLR3 TLR4 TLR5 TLR7 TLR8 TLR9 TNF TNFAIP3 TNFAIP6 TNFRSF10C TNFRSF11A TNFRSF13B TNFRSF13C TNFRSF14 TNFRSF17 TNFRSF1B TNFRSF4 TNFRSF8 TNFRSF9 TNFSF10 TNFSF11 TNFSF12 TNFSF13B TNFSF15 TNFSF4 TNFSF8 TOLLIP TP53 TRAF1 TRAF2 TRAF3 TRAF4 TRAF5 TRAF6 TYK2 UBE2L3 VCAM1 VTN XBP1 XCL1 XCR1 ZAP70 ZBTB16 ZEB1

Column: 41419_2025_8376_MOESM6_ESM.xlsx-Table_S5-Supplemental_table_S5_Normalized_nCounter_expression_data
Genes (573): ABCB1 ABCF1 ABL1 ADA AHR AICDA AIRE ALAS1 APP ARG1 ARG2 ARHGDIB ATG10 ATG12 ATG16L1 ATG5 ATG7 ATM B2M B3GAT1 BATF BATF3 BAX BCAP31 BCL10 BCL2 BCL2L11 BCL3 BCL6 BID BLNK BST1 BST2 BTK BTLA C1QA C1QB C1QBP C1R C1S C2 C3 C4BPA C5 C6 C7 C8A C8B C8G C9 CAMP CARD9 CASP1 CASP10 CASP2 CASP3 CASP8 CCL11 CCL13 CCL15 CCL16 CCL18 CCL19 CCL2 CCL20 CCL22 CCL23 CCL24 CCL26 CCL3 CCL4 CCL5 CCL7 CCL8 CCND3 CCR1 CCR10 CCR2 CCR5 CCR6 CCR7 CCR8 CCRL2 CD14 CD160 CD163 CD164 CD19 CD1A CD1D CD2 CD209 CD22 CD24 CD244 CD247 CD27 CD274 CD276 CD28 CD34 CD36 CD3D CD3E CD4 CD40 CD40LG CD44 CD46 CD48 CD5 CD53 CD55 CD58 CD59 CD6 CD7 CD70 CD74 CD79A CD79B CD80 CD81 CD82 CD83 CD86 CD8A CD8B CD9 CD96 CD99 CDH5 CDKN1A CEACAM1 CEACAM6 CEACAM8 CEBPB CFB CFD CFH CFI CFP CHUK CIITA CISH CLEC4A CLEC4E CLEC5A CLEC6A CLEC7A CLU CMKLR1 CR1 CR2 CRADD CSF1 CSF1R CSF2 CSF2RB CSF3R CTNNB1 CTSC CTSG CTSS CUL9 CX3CL1 CX3CR1 CXCL1 CXCL10 CXCL11 CXCL12 CXCL13 CXCL2 CXCL8 CXCL9 CXCR1 CXCR2 CXCR3 CXCR4 CXCR6 CYBB DEFB1 DEFB103A DEFB103B DEFB4A DPP4 DUSP4 EBI3 EDNRB EEF1G EGR1 EGR2 ELP1 ENTPD1 EOMES ETS1 FADD FAS FCAR FCER1A FCER1G FCGR2A FCGR2B FCGRT FKBP5 FN1 FOXP3 FYN G6PD GAPDH GATA3 GBP1 GBP5 GFI1 GNLY GP1BB GPI GPR183 GUSB GZMA GZMB GZMK HAMP HAVCR2 HFE HLA-A HLA-B HLA-C HLA-DMA HLA-DMB HLA-DOB HLA-DPA1 HLA-DPB1 HLA-DQA1 HLA-DQB1 HLA-DRA HLA-DRB1 HLA-DRB3 HPRT1 HRAS ICAM1 ICAM2 ICAM3 ICAM4 ICAM5 ICOS ICOSLG IDO1 IFI16 IFI35 IFIH1 IFIT2 IFITM1 IFNA2 IFNAR1 IFNAR2 IFNB1 IFNG IFNGR1 IFNL1 IFNL2 IGF2R IKBKB IKBKE IKBKG IKZF1 IKZF2 IKZF3 IL10 IL10RA IL11RA IL12A IL12B IL12RB1 IL13 IL13RA1 IL15 IL16 IL17A IL17B IL17F IL18 IL18R1 IL18RAP IL19 IL1A IL1B IL1R1 IL1R2 IL1RAP IL1RN IL2 IL20 IL21 IL21R IL22 IL22RA2 IL23A IL23R IL26 IL27 IL2RA IL2RB IL2RG IL3 IL32 IL33R IL36R IL4 IL4R IL5 IL6 IL6R IL6ST IL7 IL7R IL9 ILF3 IRAK1 IRAK2 IRAK3 IRAK4 IRF1 IRF3 IRF4 IRF5 IRF7 IRF8 IRGM ITGA2B ITGA4 ITGA5 ITGA6 ITGAE ITGAL ITGAM ITGAX ITGB1 ITGB2 ITLN1 ITLN2 JAK1 JAK2 JAK3 KCNJ2 KIR3DL1 KIR3DL2 KIR3DL3 KIT KLRB1 KLRC1 KLRC2 KLRC3 KLRC4 KLRD1 KLRF1 KLRF2 KLRG1 KLRG2 KLRK1 LAG3 LAIR1 LAMP3 LCK LCP2 LEF1 LGALS3 LIF LILRA1 LILRA2 LILRA3 LILRA4 LILRA5 LILRA6 LILRB1 LILRB2 LILRB3 LILRB4 LILRB5 LITAF LTA LTB4R LTB4R2 LTBR LTF LY96 MAF MALT1 MAP4K1 MAP4K2 MAP4K4 MAPK1 MAPK11 MAPK14 MAPKAPK2 MARCO MASP1 MASP2 MBL2 MBP MCL1 MIF MME MR1 MRC1 MS4A1 MSR1 MUC1 MX1 MYD88 NCAM1 NCF4 NCR1 NFATC1 NFATC2 NFATC3 NFIL3 NFKB1 NFKB2 NFKBIA NFKBIZ NLRP3 NOD1 NOD2 NOS2 NOTCH1 NOTCH2 NT5E OAZ1 PAX5 PDCD1 PDCD1LG2 PDCD2 PDGFB PDGFRB PECAM1 PIGR PLA2G2A PLA2G2E PLAAT4 PLAU PLAUR PML POLR1B POLR1G POLR2A POU2F2 PPARG PPBP PPIA PRDM1 PRF1 PRKCD PSMB10 PSMB5 PSMB7 PSMB8 PSMB9 PSMC2 PSMD7 PTAFR PTGER4 PTGS2 PTK2 PTPN2 PTPN22 PTPN6 PYCARD RAF1 RAG1 RAG2 RELA RELB RORC RPL19 RTRAF RUNX1 S100A8 S100A9 S1PR1 SDHA SELE SELL SELPLG SERPING1 SH2D1A SIGIRR SKI SLAMF1 SLAMF6 SLAMF7 SLC2A1 SMAD3 SMAD5 SOCS1 SOCS3 SPP1 SRC STAT1 STAT2 STAT3 STAT4 STAT5A STAT5B STAT6 STING1 SYK TAGAP TAL1 TAP1 TAP2 TAPBP TBK1 TBP TBX21 TCF4 TCF7 TFRC TGFB1 TGFBI TGFBR1 TGFBR2 THY1 TICAM1 TIGIT TIRAP TLR1 TLR2 TLR3 TLR4 TLR5 TLR7 TLR8 TLR9 TNF TNFAIP3 TNFAIP6 TNFRSF10C TNFRSF11A TNFRSF13B TNFRSF13C TNFRSF14 TNFRSF17 TNFRSF1B TNFRSF4 TNFRSF8 TNFRSF9 TNFSF10 TNFSF11 TNFSF12 TNFSF13B TNFSF15 TNFSF4 TNFSF8 TOLLIP TP53 TRAF1 TRAF2 TRAF3 TRAF4 TRAF5 TRAF6 TUBB TYK2 UBE2L3 VCAM1 VTN XBP1 XCL1 XCR1 ZAP70 ZBTB16 ZEB1
